Paper: PMC8084029
Source: Rummagene, which extracts columns of genes from supplementary tables. Genes are given as human symbols even where the study used another organism, and not in the table's order.

Column: medi-100-e25715.nxml--Unnamed_0
Caption: cluster of differentiation (CD) leukocyte surface antigens, which are mainly related to immune function.[41]Table **6**  Previous studies on five hub genes in breast cancerCD40LGCD5CD27CD52CD3E
Genes (7): CD69, CD27, CD52, CD3E, CD40LG, CD5, IL7R

Column: medi-100-e25715.nxml--Gene_names; medi-100-e25715.nxml--Genes; medi-100-e25715.nxml--Gene
Caption: cluster of differentiation (CD) leukocyte surface antigens, which are mainly related to immune function.[41]Table **6**  Previous studies on five hub genes in breast cancerCD40LGCD5CD27CD52CD3E
Genes (5): CD5, CD52, CD3E, CD40LG, CD27
